Paper: PMC5352142
Source: Rummagene, which extracts columns of genes from supplementary tables. Genes are given as human symbols even where the study used another organism, and not in the table's order.

Column: pgen.1006643.s014.xls-CD4_chr12q13_2_eQTL-Unnamed_11
Caption: **S5 Table**  Significant trans-eQTL effects with SNPs at chr12q13.2 in CD4+ and CD8+ T cells (probe-level false discovery rate < 0.05).(XLS)  Click here for additional data file
Genes (465): XPNPEP3, FBXW7, CHRNA5, LSG1, MAPRE1, UGP2, EIF2A, GOLGA1, GCLM, M6PR, MCMDC2, NBPF10, CFLAR, ABCB1, PLEKHG3, MPP7, EIF5, ELAC2, ARSG, YRDC, IL17RD, CD36, PIK3IP1, ACTB, CATSPER2, CEP78, TPST2, DDX6, PPIG, ARL16, ANKRD36, KDM5D, CCBE1, PDSS2, GJC1, SMG6, TUT7, NXPE3, PTGDR, KLHL21, HLA-C, RHBDL2, ZMIZ2, WWOX, HBB, EID2B, KLRF1, CSF2RA, CTBS, HELZ2, ACAD8, DDX17, ZNF483, DCAF11, CD8A, RPL26, ZNF148, RPS4Y1, ZC3H11B, RRBP1, SLC29A2, CUL3, USP49, SLC5A3, IGSF6, ATG12, CREG1, PTPN22, MED15, PPP1R12B, DR1, ITCH, RHOT1, SPIN1, EOMES, NAGK, PPM1K, WHAMM, RESF1, DHX15, SMIM11, ZNF652, GZMH, CYTH2, JHY, VPS4B, AKAP9, TOP3A, SP100, TMEM9, TSPYL2, PSMC4, TTC38, LRRFIP1, ZNF394, VPS13B, OSBPL7, ANKRD44, RPAP2, NUFIP2, GIMAP7, GCSAML, SF1, CTNNB1, RUBCN, USP33, ABRAXAS1, SFMBT2, PPA2, S1PR5, MAP2K6, LRRC23, CSNK1A1, RNPEPL1, SLTM, ZNF641, PRRG4, TM2D1, IFT52, TMEM115, HNRNPU, ZNF549, ZNF577, PPP2R3C, ANKRD36C, CCT7, METTL21A, LDHC, NAA16, PRNP, TRAF3, TBC1D32, THOC2, KCNS3, NOP14, MYBL1, GZMB, GAPT, LMOD3, TMED4, B4GALT4, SGK3, SEMA3E, CHD4, MESP2, RBPJ, CLEC2D, TDRD1, PAPSS1, MAT2B, ANKRD36B, ZC3H15, ZRANB2, FKBP14, NLRP8, DPM2, HENMT1, CREB1, ELF2, PAXX, DMC1, ADD3, SP110, EFHD2, MSRB2, PRORP, MBTD1, ATP1B3, PPP2R2B, UQCRB, ZBTB10, HBG1, ZNF182, SUCLG1, SLCO3A1, SLC8B1, RARS2, MAN1C1, MRPL51, PHF20L1, EXO5, RASSF6, XRCC2, CRTC3, RMDN1, TRIM59, PIP4K2A, LYSMD2, ERLIN2, ADGRG1, MSL3, CMPK1, TRIP12, VEGFB, ZMAT3, NFATC2IP, IVNS1ABP, FHIT, TRIM13, FYTTD1, THRA, GNLY, UBXN2A, RASSF1, ABLIM1, EPM2AIP1, ZRANB1, PSMD12, DICER1, ZNF860, SVIL, R3HDM2, MTRFR, MTF2, ERAP2, ARID1B, CYTIP, ITGA6, IKZF3, ZNF683, ACSS2, TGFBR3, REST, HBG2, PSMC1, ACTN1, RAP1A, CNST, CHCHD7, COA8, ITGB5, ZC2HC1A, PIGL, RAF1, ZNF69, BRWD1, UGGT1, ATP2B4, ITGAM, HNRNPM, RGPD5, TDP1, NR3C2, CARS1, BLOC1S6, KLRD1, VCL, RPL31, KCNA3, TCERG1, GGA1, RPLP0, KLRG1, SHROOM4, MYO3B, VPS13C, DBT, NKG7, GSDMB, CCL5, ATXN7L3B, ARID4B, GMEB2, GCC2, UBL5, WDR37, KLHDC3, GAK, RAD21, POFUT1, CFAP74, HSD17B7, CBX8, ARHGEF1, SECISBP2, GZMA, POSTN, PTGR2, SLC25A34, ATXN2L, CCDC137, MAP3K5, SLC35E1, DDX51, ERCC6L, TPM3, HSPA4L, PHAX, ASCC3, TMEM17, FUT6, ZNF682, RPL35A, CEP85L, NFIC, KLHL28, RNF216, FOXP1, FCAR, MAX, NMD3, SHMT1, KRTAP3-2, INIP, KRT8, SELPLG, SRFBP1, KIR2DL3, TIAL1, TIPE1, DPF2, TRIM64C, FGFBP2, TARDBP, ZNF830, PRMT2, DDX27, LINS1, TTN, UNG, ZSCAN32, PAK2, DYRK2, SCAPER, ADPRM, CASP8, STOM, YWHAQ, DNAJB14, ZSWIM1, NAP1L1, UBR4, SDK2, CLIC3, TMEM138, UTP23, ALKBH8, AXIN1, MAFF, TNFSF15, INO80D, SF3B1, NPTN, MATK, C6orf62, CST7, ZNF33A, MAML2, CBX5, CRCP, LPGAT1, GGA3, TCEAL5, SLC41A3, MRPL17, AGL, GDPD1, TMEM183A, CPQ, RBM12B, COL8A2, SLC36A4, ID2, PRF1, BMI1, SHOC2, SULT1A1, TMEM81, SIL1, ANKRD49, HNRNPA2B1, ACTG1, TES, LRRTM4, MXRA7, RPL24, RPS27A, RPL21, EDN1, UTY, PRSS23, PRDX4, SPTLC1, LITAF, FYB1, MEX3C, EIF3C, PUM3, SH3KBP1, TYW3, CLDN20, BIRC3, UBE2D2, TCAF2, NUCKS1, ANXA11, XTBD1, ZNF326, KCNH6, TCEAL8, ZNF3, NET1, ZNF816, APMAP, FMNL3, GSE1, STAG2, ABCF1, BCLAF1, HYKK, PMM1, GIMAP5, COL8A1, BCL2L1, NEMP1, HOPX, BEX3, RPS4X, UHMK1, MINDY1, JAZF1, ERCC6L2, SAMD3, ARID4A, CEP19, CLDND1, UBA6, MBP, GRIPAP1, URI1, NRG4, TLR6, ZNF644, ING3, ZNF431, SNRNP70, BLZF1, JMJD8, EPHB6, STK17B, LBR, WDR47, CLDND2, RNF130, CLCN4, ADRB2, SEC31A, STX1B, NDUFAF7, SLC5A8, MBD4, IP6K2, FRMD6, ZBTB40, SNAPC1, PTPN4, ZNF14, RPUSD2, S100A4, NDUFAF5, EIF1AX, TRIM24, MTERF1, OSBPL8, PRKAG2

Column: pgen.1006643.s014.xls-CD8_chr12q13_2_eQTL-Unnamed_12
Caption: **S5 Table**  Significant trans-eQTL effects with SNPs at chr12q13.2 in CD4+ and CD8+ T cells (probe-level false discovery rate < 0.05).(XLS)  Click here for additional data file
Genes (947): PPP1R2C, GPR65, NFATC2IP, TRAPPC10, ZZEF1, TARDBP, SVIL, IL17RD, CD200R1, NEMP2, COA8, LMTK3, TSPYL2, ZNF14, CDKN1A, STX1B, GLRX, IER5, IP6K2, FBXO5, RPL31, TOPBP1, RASSF6, MBD4, FRYL, DENND10, ALG13, CA4, MSL2, NUBPL, PATE2, PPP1R12B, DDX6, ETV3, PPP2CA, SERTAD1, SGK3, ZNF830, TRIM13, CORO1A, POFUT1, TOMM20, ZNF682, ARID4A, TBC1D32, S100P, PRRG4, ACTB, PPP2R5C, PRMT2, TTC19, MBTD1, STRN3, TMEM63B, VPS37B, SLBP, GJC1, TMEM17, RORC, NDUFB2, PSMD12, DUSP2, APBA3, CELF2, TIMP2, CD3G, NPTN, TAF10, RRBP1, PYCARD, THOC5, BAG3, VPS13B, IL18, KRT18, FAT3, GRK5, ZFYVE9, GALT, TMEM9B, BCLAF1, UBXN2A, PHF13, TRA2A, FBXO3, ZRANB2, CD99, CORO1B, HNRNPM, CMTM2, POC5, B4GALT4, ZFP36, COPS5, NUP205, NOLC1, DHDDS, AP2S1, WDR44, XRCC2, PELI1, PRR5, TES, ZBTB48, KCNK6, FAM8A1, SFMBT1, KMT2E, RAB37, PWWP2B, COPB2, P2RY10, SFT2D2, NDUFA6, ZSCAN32, PSMC5, ADAM23, PTGR2, BCAP31, WDFY2, SRGAP2B, ZNF148, CHAMP1, AIFM1, SRP54, NDUFAF7, CYTH2, KHDRBS1, MCM9, ZC3HC1, DCAF11, TPM3, CR2, GIMAP5, MTHFD2, IL32, SUMF2, TMEM222, RAB9A, RPS4Y2, FYB1, NDUFS5, CSF2RA, ING3, ZNF672, USP24, GSTK1, XPO6, THOC1, ANTKMT, IDH3A, PAK2, DENND5A, GIMAP7, ADD3, MRPL17, CDKN2AIP, NXT1, SAMSN1, KMT2A, COLQ, WWOX, METAP1, CASP8, ASGR1, PPP1R16B, CMPK1, CFLAR, ZNF195, RSF1, TRAK1, SMG1, PRPF8, UBA1, ZC3H18, SNTB2, GSE1, VAX1, ZNF69, HMOX1, STK24, TNFAIP3, CSK, PRKRA, IP6K1, MECP2, NFX1, CLDND1, PGAM4, HNRNPR, HES4, SYT10, HSH2D, DBT, DPM2, PREP, SLC25A37, RGS10, DMTF1, BRI3BP, LRRK2, ABCB1, INAFM1, RBPJ, MNT, R3HDM2, MADD, B3GAT1, TMED4, PTP4A2, TRIP12, IL1R2, RIPK1, SRSF2, PAFAH1B1, TCAF1, EPCIP, H1-10, LMNA, CDC27, AP3M2, KLHDC3, BZW1, CDK5RAP3, CHRNA5, ATXN3, LRP10, PEPD, EFR3A, NCR3LG1, PDCD7, CRTC3, LYZ, STARD7, KANSL1, FBXW11, TAPBPL, ZNF394, ABHD18, XPNPEP3, TRIM21, MMP25, PHF20L1, SRSF5, GORASP2, MMP28, WDR59, XPO1, RBM17, UGGT1, AKR1C4, CCT7, DDX27, KCNK18, GUSB, MALT1, PCDH17, ICA1L, EMILIN2, CDV3, GAB2, EIF1AX, UBE2E2, ABTB1, ENTPD6, GCLM, TYW3, PITPNC1, ARID5B, FHIT, RP9, FCN1, MINDY3, EDEM2, ZMAT1, GNS, NAE1, BRMS1, LTAP1, ANKRD44, ISYNA1, RB1CC1, GBP4, FLT4, MAL, BRD4, CEBPD, ARK2N, MED29, RASSF1, AP1S2, SLC5A3, METTL21A, ANXA11, PUF60, SLC35E1, IQGAP2, KRCC1, MAML2, PCF11, SMARCA5, MX2, LFNG, ERCC6L, PIGB, NIPBL, HLX, TREM1, RRAGD, KDM2B, HLA-DMB, USP9Y, BTG1, EDEM1, MUC1, TSSC4, NPPB, ABHD17B, TGS1, NDUFB3, PCED1B, TSEN15, RPS4Y1, PPBP, SCD, DSC1, CST3, BASP1, CNOT8, MYCBP2, DPF2, HYKK, SEPTIN1, IFT122, P4HTM, HSD17B7, CLEC2D, XTBD1, ZNF483, MAFB, MRFAP1L1, INTS13, VHL, PRNP, SUCLG1, DUSP5, THOC2, MFN2, TXNRD1, ATXN7L3B, PFDN5, NCR3, ACTR2, NCF4, LEMD2, RPSA, GABPB2, WHAMM, FGD2, MAP3K7CL, NIF3L1, GTF2B, MANBAL, RRM1, TACO1, TDRD1, AKAP12, EIF2D, ERCC6L2, CRYBB3, UBE2D2, ADCY5, LANCL1, NECAP2, KIF1B, SETDB2, OGT, CLK1, CD47, SRSF6, UTY, ELF2, MTRF1, CD36, TOP3A, REST, KPNA2, SIN3A, RNMT, LINS1, SLC11A2, MRPL9, C15orf61, ZNF577, GSDMB, WHR1, AASDHPPT, TSPAN18, OR10H4, PRDM1, TTN, CCDC92, INPP4B, UBE2S, CCDC93, ATP6V1E1, TMEM259, ZBTB4, TTLL5, GGA3, TTYH3, GNG11, CLPX, MYO3B, RNASEH2B, HAX1, YTHDF2, GGPS1, RHOT1, VNN2, CXCL8, MMADHC, ZFAND6, CHCHD7, SURF4, CEP290, UBE2J2, FAM117B, TUBB, ANXA7, OAS2, TGIF1, TXLNG, MED1, XRCC5, MSN, POU2F1, LSM5, ZRSR2, REX1BD, AFTPH, RBMX, KLF4, LDHC, HNRNPH1, PFKFB2, KCNH6, HK2, RPL13, ELF1, SKAP2, CCNK, RORA, RC3H1, SCRIB, ABCC3, UFC1, CSTF2, ZNF787, NET1, ALPL, SCAPER, SULT1A1, MDH1, HNRNPLL, RNF216, RPL24, SLC4A8, CERT1, RPS27A, PBX2, CFAP36, ABHD15, HNRNPA2B1, SMOX, HDGF, GCC2, BLVRA, DYNC2LI1, TMEM256, MS4A6A, RPS6KA1, NCOA1, NOP14, DNAJB14, PSPC1, CCNDBP1, SMIM7, REL, TXK, RARS2, MYL12B, DIPK2A, STK26, SLC46A3, MCHR2, ALG3, ATP13A1, EEF1A1, BBS4, SELL, CD96, RRAGA, TRAT1, ZNF658, OSBPL2, FCGBP, CTBS, STAU1, SHROOM4, ZNF526, AFDN, NRGN, AHCTF1, ZRANB1, HNRNPU, CTLA4, SAMD3, FUT6, TOM1, MRPL51, LLPH, AIF1, TOP1, EZH2, BANF1, BRD3, C21orf58, ZC3HAV1, SFMBT2, LCMT1, TSEN34, NLRP8, ANKRD36B, TMEM39B, BCR, TNFSF15, TRAPPC8, ANKRD36, C6orf62, RPL7, NABP1, SLC25A28, TMEM115, SYNCRIP, SLC41A3, MAPK14, C2orf69, LMO4, FCAR, BLZF1, RNF113A, SECISBP2, EIF4G2, CFAP74, ARHGEF1, CMTM8, REM2, DDX51, NAA16, NDUFB5, HEATR6, TRIM59, RNF115, MATR3, LUZP1, SDHAF2, HOXB6, ARL16, PHAX, HECTD3, FYTTD1, ARAP2, GPR183, SAP130, GPR179, ARID4B, RBM38, CREB1, GZMA, SNX17, DENND2D, TCEAL8, CCBE1, USP1, STAT5A, PGLYRP1, CBX5, SEMA5A, RRAGC, DDX17, ACSL1, ZNF365, CCL5, NCAPD3, ERI1, CES2, MTMR14, HPS6, C5orf47, CCNH, SNRNP70, HERC5, SMDT1, MRPS31, RAP1A, SLC5A8, RACK1, BTBD9, XPO4, LY86, C10orf67, FRMD6, PYHIN1, CUL3, AP5M1, ILF3, SLCO3A1, NAMPT, LRSAM1, BAG6, FURIN, OTULIN, MCMDC2, DCTPP1, MPZL2, LAMP1, HSP90AB1, IL18BP, CD40LG, GOLGA7, PPP2R2A, ZBP1, BLOC1S6, CIRBP, KDM5D, PTS, PLXNB2, CSF3R, PPIG, YRDC, NFKB1, RBM5, DDX18, RNPEP, CISD1, RAB32, SPRY1, MAPRE1, AQP9, HSPA4L, LRRFIP1, DAZAP1, MTERF1, RBM22, CATSPER2, PIGU, SPTLC1, COPB1, PLCG1, NIP7, KTN1, SMC1A, ATP5F1E, ZNF549, MRPL54, GRIPAP1, MAP3K7, APOL3, RAF1, PITHD1, DNAJA1, YPEL5, BIRC3, GOLGA8K, ADAM19, HIPK1, ZBTB2, SP110, RPS4X, EIF2B4, MAP4, SNRNP200, ADCK1, SLC8B1, IDS, AP3B1, MAX, CAB39, TAF13, SESN3, SDHB, MTIF3, PYGB, MED30, MXD1, CDC123, PIP4K2B, ABRAXAS2, SRRT, ADPRM, GGA1, CARD9, LEPROTL1, RHBDL2, SIK3, SH3KBP1, CARS1, ZBTB11, ZMYM5, NUDC, DMC1, DPYSL2, GLTP, RNPC3, UTP23, SLC7A7, USP8, PANX2, EIF1AY, FCGR3B, SP140, CLK3, SPATA20, RBBP6, CCL20, CMTR1, MSX2, ADAP2, EFCAB14, PRAG1, FLAD1, PPA2, ACTN4, MAFF, C12orf43, ZNF430, EIF5, VRK3, FKBP14, USP49, BUB3, PTGS1, DHX37, CD28, NRIP1, PPM1K, IGF2BP2, MINDY1, N4BP1, LENG8, GABPA, ZNF777, ZFR, KDM3B, SNRPB2, EAPP, PDE6D, PSMC4, HGD, CCDC137, LBR, ZDHHC6, KCNA3, RFX3, SPTBN1, RBBP5, CALB2, VCAN, TKT, OSMR, DNAJB6, SYF2, RPL21, UBE2D3, SREBF1, S100A4, GTF3C1, TRAPPC1, SIK1, GPN2, PSMC1, TRIM22, YY1, GLOD4, NAGPA, EIF2A, MANBA, EEF1D, EXO5, MPHOSPH10, NR4A3, ALPP, CD1D, FRY, NR4A2, TGFBI, TPST2, FBXO8, BHLHE40, RPUSD2, SINHCAF, MSL3, COMMD7, SREK1, PEX11B, SAT2, GNPTAB, KRT8, SDCBP, QNG1, ME1, VAMP2, CEP135, IFITM2, ERAP2, STING1, STK17B, ZFY, VEZT, RAB6B, CAPRIN1, ORMDL1, TDP1, HBB, TAF7, CLN3, GPR6, GLO1, IKZF1, BTK, SRRM1, LARP4, ZNF860, DMAC2L, MRPL49, FAF1, ZMAT3, PCNT, NFIC, FNDC3B, GNPDA1, LMOD3, CEP43, RPL36AL, SCAF11, FBXO21, CSNK1A1, MOG, MBOAT2, TMC4, MBP, MYG1, ZNHIT3, ARL4A, TPR, NAP1L1, SEPTIN6, ATG12, DHX29, SIPA1, PDE7A, RPN2, STAG2, KLHL28, GDPD1, USP33, RAD21, MIEF1, PABPN1, MTMR11, PSMD10, TAPBP, PTPRA, CSF1R, KHSRP, PHACTR3, SP100, VPS8, ABCF1, IKBKG, NIBAN1, IKZF3, IDH2, OSBPL8, SLC11A1, ZMPSTE24, GGTLC1, SELPLG, FAM170B, G0S2, VDAC3, UCP3, CENPN, NMD3, WASHC2C, SLC18B1, SETX, SEMA3E, USP46, SUV39H1, FBXW7, USP32, CTNNB1, GCSAML, EIF4G1, IQCN, JHY, RNF13, MRPL45, RNPS1, TCAF2, OXLD1, M6PR, COLGALT1, BCOR, INIP, PTGS2, RSL24D1, KLRB1, NCSTN, RALY, TSLIG3C, TUT7, CTSC, GRPEL2, TMEM131L, PAFAH2, REEP5, RESF1, ZSWIM6, FBP1, INTS12, DDX3X, JAK1, PDE4D, PMM1, FAF2, EID2B, CCNJL, CNST, SEC31A, AKT1, FBXO41, CEP19, CD300LF, ADK

Column: pgen.1006643.s013.xls-CD4_trans-eQTLs-Unnamed_12
Caption: **S4 Table**  Significant trans-eQTL effects with SNPs associated with human diseases or traits in CD4+ and CD8+ T cells (probe-level false discovery rate < 0.05).(XLS)  Click here for additional data file
Genes (162): GNLY, XPNPEP3, RHBDL2, ZBTB40, ZNF830, TYW3, KLHL28, UBE2D2, CCL5, HLA-DRB1, UHMK1, PRF1, YRDC, KLHL33, USP33, LRRFIP1, SLC8B1, PSMD12, TTN, GZMA, RPL21, TIPE1, SF1, CSNK1A1, ANXA11, HNRNPU, ZNF683, DAPK2, HENMT1, PPP1R12B, ANKRD36C, METTL21A, ERAP2, ELF2, BRWD1, BLOC1S6, IL17RD, SLC5A3, ZMAT3, DPF2, DICER1, TDP1, NKG7, COA8, NFIC, MINDY1, PRRG4, TRIM13, CLDND2, NUFIP2, EDN1, CHRNA5, MAX, DRD3, BIRC3, GZMB, ING3, RASSF1, RHOT1, SPTLC1, ZNF14, SEMA3E, CNST, WWOX, CFAP74, ADGRG1, PHF20L1, CUL3, EXO5, RAD21, TRIM59, ACTN1, FCAR, PTGR2, HBB, CREB1, ZNF860, TMEM17, MATK, LMOD3, NBPF14, RBPJ, HOPX, FGFBP2, S100A4, EID2B, POFUT1, RPL26, SAMD3, ZNF394, PAK2, SVIL, SECISBP2, ZBTB10, KRT8, RAP1A, TRIP12, CEP85L, STX1B, KLRD1, CRTC3, FKBP14, KCNA3, CBX5, DACT1, CEP19, TUT7, ZNF483, MAFF, IRF1, ARID4A, ZRANB2, TPST2, DYRK2, ASCC3, TDRD1, NDUFAF7, SLC36A4, PSMC1, PRMT2, LDHC, STAT1, GCSAML, ANKRD36, XRCC2, GZMH, S1PR5, SFMBT2, DMC1, CASP8, TES, TPM3, JHY, CATSPER2, PLEKHB2, PPM1K, MYO3B, XTBD1, ZNF549, FBXW7, HLA-DRB5, ACTB, TTC38, ADD3, BTN2A2, DDX51, CEP78, ZNF69, CD8A, ANKRD36B, JADE1, TNFSF15, BCLAF1, VPS13B, IP6K2, OSBPL8, INO80D, SMAD7, ZNF577, KLHDC3, R3HDM2, SPIN1

Column: pgen.1006643.s013.xls-CD8_trans-eQTLs-Unnamed_12
Genes (285): DEFB135, NDUFAF7, ZRANB2, SLCO3A1, TNFSF15, ZNF2, KLHL28, BLZF1, USP49, SLC35E1, SP140, PPBP, SFMBT2, CREB1, GGPS1, SLC25A37, SUMF2, USP33, UBXN2A, ZNF549, ALPP, XRCC5, ZNF682, MAP4, CARS1, MNT, ABCF1, STX1B, RASSF1, SMG1, TAF13, NR4A2, LRRFIP1, KMT2E, LBR, PPM1K, CDKN2AIP, TUT7, SRSF5, HMOX1, RASSF6, KRT8, SIK3, BHLHE40, SASS6, JHY, IQGAP2, COPB1, FKBP14, SDCBP, NFIC, SEMA3E, PPP2R2A, SUCLG1, GZMA, CSNK1A1, NFKB1, CST6, FYB1, HBB, XRCC2, DDX18, AQP9, USP46, ZFR, NPTN, CNST, GCLM, ARL16, PSMD12, GRPEL2, PHAX, ZC3HAV1, SLC5A3, PRRG4, SEC31A, TDP1, BLOC1S6, SLC8B1, MRPL17, CNOT8, PTGR2, MTMR14, ARID4B, TRAT1, GALT, TMEM115, SPTBN2, MTMR11, NCF4, TYW3, TRIP12, RBM38, KRT10, TBC1D32, LINS1, RPS6KB2, BCLAF1, KCNH6, MYG1, ZNF483, PIGU, MATR3, NLRP8, TRIM59, MED29, RAD21, PPP2R5C, NAMPT, PLEKHB2, CA4, DDX27, CCNK, SCD, MALRD1, SLC7A7, PPIG, MED30, SIK1, SPRY1, TRPT1, TSPAN18, STK17B, XPO4, ASGR1, TOP3A, PUF60, ARID5B, DDX6, ING3, ZNF430, CAPRIN1, HNRNPU, PSMC4, NBPF14, SCAPER, GABPB2, MAML2, PHF20L1, TRIM13, HELLS, CTBS, ZRANB1, RRAGA, MCMDC2, RESF1, NAA16, ZNF577, TES, SETX, ADD3, VCAN, ARID4A, MYO3B, ADAM19, NIPBL, GGA3, VEZT, S100A4, SMARCA5, CAB39, PSMC1, XTBD1, TOPORS, HYKK, ZNF860, EXO5, RNF216, LMOD3, CFAP74, PPA2, AP3M2, AGTR1, SLC41A3, XPNPEP3, EEF1A1, ZNF69, ZMAT3, ATG12, NFATC2IP, KLRB1, EIF4G2, KRCC1, RHOT1, CDKN1A, CMPK1, CTLA4, METTL21A, SPTLC1, ACTB, MINDY1, BRI3BP, SAT2, CES2, ABHD15, CBX5, TPM3, CHRNA5, ERAP2, SELPLG, UBE2D2, RPL7, NUDCD2, SECISBP2, PRR5, MAFF, INTS13, GTF3C1, HSD17B7, RHBDL2, EID2B, C21orf58, OSBPL8, RPUSD2, FCN1, CEP19, RARS2, TREM1, STAT5A, TDRD1, IL17RD, MCHR2, H1-10, GCSAML, RORA, DDX51, NRGN, DNAJB14, FUT6, RAP1A, CCBE1, MBTD1, IP6K2, MRPL54, CATSPER2, CASP8, RAB37, PTPRA, FBXO42, SP110, BIRC3, PABPN1, NUDC, GJC1, ZNF394, SYNCRIP, APOL3, GSTK1, BTN2A2, TGFBI, DCAF11, DMC1, ZNF830, SPTBN1, ZNF777, POFUT1, FBXW7, TMEM17, LLPH, EIF2A, MBD4, PRNP, YRDC, KLHDC3, FCGR3B, PTS, COA8, CSK, PCF11, FCAR, RBM28, FAF2, GDPD1, IKZF3, XPO6, CUX1, ZNF14, MS4A6A, RRBP1, ATP6V1E1, GNPTAB, SCAF11, WWOX, ENTPD8, PFDN5
